Paper: PMC12164972
Gene lists read by software from the paper's tables and supplementary files (Rummagene). Names were converted to human gene symbols, whatever the organism studied; row order is not kept.

Column: FSB2-39-e70689.nxml-TABLE_3-Gene
Genes (19): PCSK2 BMP2 CPNE4 CAMK1D PAX7 GALNT17 FMOD STS GABBR2 CDH18 CELF4 MYOM1 LRATD1 RNF150 NPY1R TMEM132E LUM SHH EGR1

Column: FSB2-39-e70689-s001.pdf-0-Unnamed_0
Genes (27): MRGPRX4 PRKCB CELF4 TCF7L2 LRATD1 RGMA NPY1R AMOT ZNF385B RNF212B LUM CCDC141 NDN EPHB1 TMEM132E DNAAF9 GPR173 CDH18 GALNT17 BMP2 SHH STS PCSK2 RNF150 WDFY4 TMEM233 NTM

Column: FSB2-39-e70689-s001.pdf-1-LIMK2
Genes (29): SPON2 GABBR2 KIF1A SOBP CPNE4 NALF1 MTSS1 LYG1 PRUNE2 ERBB2 MYOM1 ICAM2 INPP4B BEND2 ACAP1 CAMK2B LRRC71 NCMAP MAPK4 PARD3B HUNK MAML3 FMOD IGFL2 MARCKS HMX1 ADAMTS9 ZBTB9 AGRP

Column: FSB2-39-e70689-s001.pdf-2-LOC105369212_NR2F2-AS1
Genes (35): ZBTB20 NRN1 SIX3 PLA2G7 SPSB4 PER1 ACVR1C CARMIL3 AKAP19 SORL1 MMP10 GAP43 TNRC6C TTC9 SGIP1 LRRIQ1 CDKN1C PTCHD1 NTAQ1 ADCY5 PARM1 EFCAB13 MYRIP OGDHL ADGRB3 CAMK1D HPGD THRB TBL1Y KCNA1 HS3ST1 CHRNA7 FAM133A LYPD1 SCUBE1

Column: FSB2-39-e70689-s001.pdf-3-FAM186B
Genes (32): TMEM200C DNAH12 SLCO3A1 FGF14 RIC3 TRIM67 KCNJ6 LHX1 RETREG1 ANKRD12 TRIM17 FST CCL20 PPP1R27 DAB1 NPNT TRPC6 KANK4 ANKRD18B ASIP KCTD16 SDR16C5 SOX4 ABAT CEP170B ZNF322 INHBA BOD1L1 ZNF853 DMRTA1 FAXDC2 GJB2

Column: FSB2-39-e70689-s001.pdf-4-COL22A1
Genes (31): ZNF302 SERHL2 PMEPA1 CNKSR2 BSN CYTIP LRAT ZNF827 TMEM178B HPD L3MBTL4 JCAD KRT81 RHOD KCNK6 CD200R1 JAK3 ZBTB7A NRTN MAP9 MMP1 ROR2 ZNF506 RBM11 TTLL6 ELOVL7 AKAP9 PYROXD2 ZNF503 LRATD2 SMIM7

Column: FSB2-39-e70689-s001.pdf-5-PHACTR1
Genes (34): TAFA4 TMSB15A AAK1 CCDC57 GJC3 HLA-DRB1 GPR155 CA12 SLC60A2 VN1R1 TSPAN5 GCA NRG2 ANKRD36 SLC35F3 GJC2 IRX3 SETBP1 HMX2 POU2F1 FYN NKD2 KCNK1 C1orf21 PXDN H3C12 THNSL2 ANKRD26 LPP NTSR1 CYFIP2 FOXP1 CALCRL SH2D2A

Column: FSB2-39-e70689-s001.pdf-6-GRB14
Genes (40): NRP2 PNMA2 NTN1 ZKSCAN3 PALM2AKAP2 MAP3K9 SBK1 NDRG4 ZFHX3 PLA2R1 RSPH3 TMEM38A UNC13A DNAJC1 RASEF HMBOX1 BTC IER5L USF3 ZNF880 PTPRU WASHC2A SLC2A13 CHD7 ZNF628 CCDC40 ASTN1 ARHGAP22 SERPINB11 MAMSTR TCAF1 PLEKHH2 SEMA5A PPP1R1C ZNF365 RENBP ZNF460 SH2B2 FAM117B NR2F2

Column: FSB2-39-e70689-s001.pdf-7-COL5A1
Genes (35): SNPH ACSS3 CTDSPL RGL1 ACP5 SGPP2 CHL1 ZNF254 PPFIBP2 EPS8 CLIC2 SMIM10L2A TRIM56 TRIM33 TMEM106A CLMN ZNF425 SREK1IP1 LRMDA CAMSAP3 CREB3L1 PTPN14 RBFOX3 BARX1 LONRF3 SMAD6 PIK3R1 ABCC9 FAM171A2 SLITRK4 ATRX FBLN7 TPBG MARK1 GKN1

Column: FSB2-39-e70689-s001.pdf-8-STC1
Genes (34): COL2A1 ALX4 USP27X NEURL1B CNNM1 SLC25A53 MEX3A PPM1K ZNF594 EMP2 SLC16A14 CDS1 ZFYVE28 GALNT5 NLGN4Y CEND1 TET1 WSCD1 DCLRE1C KLHL24 HLA-DQB1 VGF ZNF780B ZNF281 KCNH2 LRRC8E LIPE MARCHF9 LOXL1 AFAP1L1 ADCY1 IL10RA CATSPER2 FEZ1

Column: FSB2-39-e70689-s001.pdf-9-NFATC3
Genes (37): NDRG1 NCR3LG1 ZNF772 SLC30A4 ADAM19 GPR161 CPLANE1 CHDH CLGN CBFA2T2 GCNA EPHA4 KBTBD7 AP3B2 NAP1L3 TTPA MAL2 EHD3 STOX2 RAB3C MCAM MYO5B HOXC8 CATSPERB RSF1 MIMS2 PCNX2 C2orf15 ZNF618 TCEAL3 PIGM RBM26 B3GALNT1 SLC9A5 IL18 MERTK WDR31

Column: FSB2-39-e70689-s001.pdf-10-MINDY2
Genes (39): ARC DUSP18 HYCC2 MPHOSPH8 TMEM71 TLN2 PNPLA4 FAM216B AKNAD1 RPAP2 DENND6B HEXIM2 PHIP FAM174B NME5 BEX5 BRINP1 PPARA P2RX7 CRYAB CWF19L2 GSC ZNF862 TSPAN9 KIF21A CPT1A ZMAT3 COLQ NOVA1 LHX2 C3orf49 MYO1F PRR11 XYLT1 AHNAK2 NPTXR NR2F1 ARID3A HOOK3

Column: FSB2-39-e70689-s001.pdf-11-KNDC1
Genes (40): ITGB4 RTN4R RTN4RL2 RRAGD MROH1 ZNF484 CACFD1 PNPLA3 NEFM FZD3 METRNL ANKRD36C ZNF114 MYO9A ARHGEF6 FAM43A NEMF CCAR1 ADAP1 FAM217B NUBPL MCOLN3 LGALS9C LRRFIP1 KLF7 KLF15 NCOR1 ZNF546 REEP1 PACSIN1 CA9 BRINP2 ZNF251 HID1 DNAJC18 ATRNL1 SFMBT2 TNRC6B SYCP2L CACNB2

Column: FSB2-39-e70689-s001.pdf-12-ICOSLG_LOC102723996
Genes (37): MID2 PPP3CA FIGN MFSD6 WIPF2 FZD2 GPM6B MAGIX MAPKBP1 SH3KBP1 GIMAP2 SLC25A37 SLC51B PKN1 PURA ESYT3 DSTYK TCF4 CCDC184 CYP20A1 GPR37 KIF20B PTK2B FOXN3 HR WIPF1 DUSP6 TTC28 KANTR CLN8 RAB9B RFTN2 ABCB9 NKAP CIRSR EOMES HSPA2

Column: FSB2-39-e70689-s001.pdf-13-NFIA
Genes (38): ZCWPW1 TTF1 LRRC58 KCNG1 SALL2 FBLIM1 PLPPR3 ONECUT2 PLAT ZMYND8 APBB1 RGL3 ZNF804A DPF1 R3HCC1 GPR65 TNFRSF21 SSPN ARHGAP31 ALDH5A1 ZNF324 SH3TC1 TCHH MGLL SV2A NEDD9 FGF11 PPM1H RPRD2 PDE9A NCAM1 INSM1 SCRN1 ZNF292 KCNJ8 KATNB1 PAOX BASP1

Column: FSB2-39-e70689-s001.pdf-14-PPP1R3E
Genes (33): UPF2 PTPRB CORO2A ZNF268 WASHC2C LMO4 TMEM160 PHF20L1 MAMLD1 FBXL18 JADE1 NFIC IRS2 ADAP2 MCOLN1 IL27RA ANXA3 PWWP2B FAM131C ANKRD2 FLT4 TLE1 PDCD7 CCDC88A SLC4A3 BRSK1 SNX21 RBBP6 MTHFR CD24 HES4 PITPNC1 HIP1R

Column: FSB2-39-e70689-s001.pdf-15-GDPD5
Genes (37): SLC38A7 FAM89B ZC3H13 WDPCP ACAA1 C9orf78 SCAMP5 RBPJ CCDC112 ERAP2 ZBTB8A FAM133B TGM1 ZNF395 MEX3B OBSL1 RUNDC1 CAB39L AHDC1 SP110 ACTN4 RGS12 UNC5B ABHD6 TMEM121 TSSK6 PGP EIF5B CES2 SAPCD2 RBM41 MAST1 GAMT ZNF688 DKK3 PCDH7 CITED4

Column: FSB2-39-e70689-s001.pdf-16-NEIL3
Genes (36): PDE4A HPSE NUDT19 PLK2 GINS1 SMAD3 EXT1 CPEB4 MDK HPDL PIP5K1A NOMO1 XRCC2 CSRNP3 SDCBP MXD1 FAM241A RCC2 MTFR2 TBC1D31 CREB5 ETS1 RASSF3 SPC24 MANBAL CNN3 CBLB CORO1C SEMA3A FAM193B MAP7D2 TOB1 SRSF7 CHSY3 C1S B4GALT1

Column: FSB2-39-e70689-s001.pdf-17-DOCK10
Genes (36): RHOBTB1 EFNA1 PLXND1 AHR SLC46A3 RNPS1 ELMO1 EPGN MYC MROH6 CRY1 CDH7 PAX1 CTSC FGF13 FOSL2 NEK7 ORC6 IGFBP3 SRPX ST3GAL5 PLA2G4A HIBADH SUPV3L1 RAPGEF2 C1orf174 CABYR TC2N FRMD6 HAUS8 TOX2 CD9 BMP5 PGGHG HNRNPL DDX10

Column: FSB2-39-e70689-s001.pdf-18-LINC00339
Genes (36): NUP62CL PTP4A1 RBM20 ARHGAP18 MAFK SNRNP40 UHRF1 KDM6B UBE2T AKIRIN2 TUBB2B CD274 SLPI CLU EPSTI1 IFI6 ECE1 IFITM2 PRKD3 CNN2 COL4A1 KLK1 CYP4X1 GAL JUN SLC35F2 PDGFC OSGIN2 TFPI TRIM45 NUAK2 PDGFRL CRCP PITHD1 DUSP10 CGAS

Column: FSB2-39-e70689-s001.pdf-19-NPR3
Genes (36): SEMA3E NID2 SDC3 MTMR11 ZC3H12A USP25 AOX1 IL1B NRG1 MICAL2 IFI30 GADD45A FMN2 ALYREF ALDH3A1 NRP1 CPA4 KCNK3 GPR4 CDCA7 EPAS1 KRT7 IFITM3 CTSZ TBXA2R FKBP9 ANKRD13A SLC19A3 HTR1D MPZ DUSP5 BCAM SHC3 PLEKHJ1 KSR1 MAFF

Column: FSB2-39-e70689-s001.pdf-20-SLC23A2
Genes (35): ID3 JDP2 TJP2 PDIA4 SERPINB9 ARID5B FBLN5 SAT1 GFPT2 C1R EPB41L2 TNFAIP2 LAMB1 CPT1C COL15A1 SEMA3D CDH19 B4GALNT4 DAW1 ARHGAP17 ACTB NMB ASIC3 CDK2 CLDND2 STC2 ELAPOR2 CMKLR2 TUFT1 WNT5A COL4A2 BMPER SOCS2 LOXL2 QPCT

Column: FSB2-39-e70689-s001.pdf-21-OSM
Genes (36): STK32B CHIC2 LURAP1L HEY1 ARRDC3 RSPO3 PDGFRB FBN1 PER2 APLN KCNE4 SGK1 HHIPL2 STING1 ERRFI1 CXCL1 EDNRB HTR1B PDGFA CFH SHANK1 CXCL5 ENTREP1 TERT LIF COLGALT1 GDF15 FLYWCH2 SERPINB2 HBEGF SOX13 C3 TFAP2C MEF2C QPRT ADRA1D

Column: FSB2-39-e70689-s001.pdf-22-CCDC102B
Genes (37): KLHL4 F3 VIT CLEC11A GADD45B PLAU ADGRG3 RAB38 IGFBP4 EGR1 RCN3 ROBO1 PTGS2 RPS26 CPLX2 SMOX ANKLE1 PDK4 NKX1-2 MTUS1 DEPP1 TYW1B APOC1 IL6 ATF3 JAG1 RGCC TENM3 TGFA ADGRG2 CD14 CCN1 FGF2 DEFB1 LMNTD1 STAT4 TCIM

Column: FSB2-39-e70689-s001.pdf-23-NOTCH3
Genes (26): C5AR1 CXCL2 TOMM40L IGF2BP1 DIO2 LGALS9 CXCL3 NTNG2 FAM162B AQP3 SACK1A FGG HGD AADAC PAX7 RYR2 MELTF ID4 ANKRD1 BIRC7 TRAPPC14 CA2 SLC25A6 IL1A DKK1 CCN5

Column: FSB2-39-e70689-s001.pdf-24-Unnamed_0
Genes (30): CDH18 FYN SHH ARNT2 KIAA0040 OLFM1 IRAG2 BRINP2 ADARB2 ASTN1 ABCC9 CRIP1 RNF150 TAFA5 CAMK1D GALNT17 RAB3C FMOD PCSK2 DAB1 FAM163A TMEM59L STS NCAM1 CRLF1 LRATD1 MYOM1 NDRG4 LUM CPNE4

Column: FSB2-39-e70689-s001.pdf-25-UNC13A
Genes (38): TMEM132E PCYT1B BCAM NRP2 NPY1R CCDC141 PYROXD2 FGF14 FGG IL10RA ABLIM3 KLK1 SLPI PLEKHB1 PARM1 RAB31 TRIM67 PXDN KIF1A RARB PNMA2 MT2A CELF4 PCDH1 BMP2 ANO1 RBFOX3 KNDC1 CLDN4 GABBR2 HAPLN3 NME5 ADAMTS9 KALRN BTNL9 GAP43 EPHB1 NRN1

Column: FSB2-39-e70689-s001.pdf-26-RGMA
Genes (33): HSD17B14 TNFRSF14 HS3ST1 INPP4B IFI6 VWA1 HR IFITM2 MYOM3 LRRN2 ANO3 NCALD SYT17 CFAP46 ERICH2 APLP1 SMPDL3B LRATD2 RPE65 CA9 RGL1 MTSS1 HAL ADGRB3 PACSIN1 SLC51B CTSV TPM2 MARCKS EFNB3 COL5A1 FAM229B COL6A2

Column: FSB2-39-e70689-s001.pdf-27-CTSH
Genes (38): SEC31B TRIB2 ALX4 TNNT1 INHBA MAT2A SORL1 CAMK2N1 HMOX1 ATP5MK PTPRU JCAD BEX2 TRPM3 PLCD4 THNSL2 CYTIP PRKCB CCDC106 HTRA1 PET100 FAM133A GABRB3 ARHGEF6 BEX4 ZC3H12B REEP1 TUBB4A KCNJ6 MIMS2 HPGDS KCNK1 COL6A1 DRC3 SEMA5A COL22A1 PCSK1N CATSPERB

Column: FSB2-39-e70689-s001.pdf-28-VAMP1
Genes (39): OLFML2A PCDHB11 CD40 IRX3 PARD3B S100A4 CDK5R2 GPNMB PLA2R1 RTN4R IGFBP2 DHRS3 ARC SNCG TIMP4 OGDHL TBL1Y COL4A4 LNP1 NAP1L2 FAM43A TNFAIP2 ADAM19 H1-2 HLA-C CARMIL3 RIC3 SMIM30 PDGFA CA11 LAMP3 TSPAN12 HMCN1 THRB SELENOP TMT1B PRKAR2B OPTN TMSB15B

Column: FSB2-39-e70689-s001.pdf-29-GM2A
Genes (35): TPBG MATN2 GMPR CDON TMEM35A MCOLN3 PCDH7 EHD3 ZNF703 KCNC3 CTSD ABAT STX3 PPM1H VTN RBM11 NPNT CPVL NCAM2 ITGB2 FRY MFGE8 RNF208 SCPEP1 UBE2L6 RAMP1 DAZL TCHH LOXL1 SLC16A14 FAM174B IFI30 PIP5KL1 H2BC12 CERK

Column: FSB2-39-e70689-s001.pdf-30-CYP4V2
Genes (33): LRRC71 COX7A2 PIK3IP1 PXYLP1 SDR16C5 TSTD1 HHAT UAP1L1 SEC61G NDUFB1 COX6C CRYAB SLFN13 SCARF2 TXN ADAM8 RAB40B PDE1A KLHL3 CAPG SIX3 SULF2 CTSZ PCDH20 CNTN1 KSR1 CALB2 PLTP NEFM DOK3 ARMH4 CRB1 COX7B

Column: FSB2-39-e70689-s001.pdf-31-CBWD5
Genes (38): AHCYL2 ATP8B2 PALM2AKAP2 NCR3LG1 PRR5L DPYSL2 TLCD2 EEIG2 RTL5 C3orf49 SLC4A3 HUNK NEURL1B ZNF362 ASPRV1 LGALS1 TLE1 DIRAS1 PRUNE2 GRAMD4 KCTD2 BAHCC1 ZNF467 KCNJ8 MEX3B WDFY4 SLCO3A1 LYRM9 PLEKHH2 CTSL C2orf72 NPTXR SSR4 ATP2B4 SEM1 INSIG1 BRINP1 COX7C

Column: FSB2-39-e70689-s001.pdf-32-LOC100507412_MIR6724-4_RNA45SN5
Genes (39): PFKFB2 SORT1 CRACR2B RCBTB2 EOMES GSTM2 BDH2 PRDX4 ARLN CTSF ZNF365 FGF11 MGAT5B NDUFB4 GALNS PIK3R1 LCN1 PIK3C2B IFITM3 CTSA UQCRB HSPA8 COX6B1 ZNF385B COXFA4 ARMCX2 MAGEE1 DMTN C1QTNF6 ICAM2 CXXC5 LRAT FBXL7 LYPD1 NTN1 TRNP1 TMEM126A SPOCK1 SPACA9

Column: FSB2-39-e70689-s001.pdf-33-ZC3HAV1
Genes (38): TRPM2 STC1 FBLN1 SMKR1 CRIP2 FAM216B DENND6B B2M NDUFB3 TTPA NECAB2 MARVELD1 LRRC37A3 APOL1 LPCAT1 SLC36A1 ATP5PF ULBP3 ESM1 HSPA2 NXPH4 PODXL SMDT1 APLP2 ABHD6 RPS26 NDUFA1 MMP11 ADAP1 SAMD5 RBIS IFITM10 DBI C11orf71 LRMDA PCDHB14 CGNL1 PLA2G7

Column: FSB2-39-e70689-s001.pdf-34-TMEM98
Genes (36): RAB36 TMEM45A OSBPL7 PLXNB1 H3C10 CPE P2RX7 ACACB NRN1L PRR36 IGFBP6 AGA CCDC9B RPSA2 SCAMP5 NAV2 ELOVL7 NDST1 ZNF287 MSMO1 NAP1L3 MPC1 RAB4A CLGN GRN FXYD5 LSM3 ALOX15 NFATC4 SEC11C OS9 H3-3A SEPTIN3 BST1 AMDHD1 COL8A1

Column: FSB2-39-e70689-s001.pdf-35-CDC42EP4
Genes (39): ASS1 DNER GVQW3 LPIN3 EGLN3 SLC4A11 LMX1B CLU SRSF6 LYPD6 FLT4 SALL2 ADGRG1 DNAAF3 CSTB ESRP1 SMPDL3A RAB3D AKR1C1 GNAZ PTPRN2 KLHDC7B SMAD6 CALCOCO1 TPP1 PSAP FST GSTO2 SALL1 ITGA2 SLC2A13 CACNA2D3 RINL CST3 FABP6 MFSD1 YJEFN3 RILP CFD

Column: FSB2-39-e70689-s001.pdf-36-ABCC5
Genes (34): UCKL1 DHRS1 COPS9 COPZ2 NDUFB2 HOPX CDH10 COX6A1 C1S ADSS1 GSTA4 TRIB1 MAP1A NKX6-1 HLA-B CAMSAP3 AKR1C2 TMEM59 FAM20C CDADC1 KBTBD11 MGAT4A ABCA8 TRIM66 CHL1 JAKMIP3 PFKFB4 UQCRQ STOX2 AFMID GGT1 S100A6 DSC2 NFATC2

Column: FSB2-39-e70689-s001.pdf-37-CPQ
Genes (38): VAT1 ATP2A3 CENPW MYRIP ATP9A GABARAP CASP2 WSCD1 UBE4B TMEM14A ATP5IF1 S100A11 PIGT TIMP2 ALDH1A1 KCTD16 DKK3 H2BC26 NDUFS5 CREG1 COX17 TUBA1A BNIP3L HOXA13 ATP6AP1 SUMF1 PDE9A SAMD9L GGH DNMT3B RTL8A PFDN5 REEP2 SH3BGRL ASB9 LY6E ATP5MJ FGF13

Column: FSB2-39-e70689-s001.pdf-38-ALDOC
Genes (40): RAB9B WNT3 MAGEH1 FAM162A CHST3 NDUFB8 CACFD1 SMARCA2 SEC61B ACSF2 LSR GNAS MRC2 IL6R ERP29 NKX3-1 GALNT5 SCUBE1 SNRPE POLR2G NCOA5 LAMTOR4 ALDH2 RRAGB NDUFA12 HMGCS1 P4HA2 KRABD3 MSRB3 MYDGF NUDT14 LAMTOR5 ABCA3 WDR81 TMEM200C BAG1 EGF ERGIC3 COX5B SRSF1

Column: FSB2-39-e70689-s001.pdf-39-LOC107985939
Genes (35): RPS28 TNFSF9 FADS3 SNRPD2 HGSNAT DDX17 MXRA7 IDH1 BSG TMEM14B TPRG1L NDUFA13 SPAG4 ADGRD1 RCN2 ATOX1 UBL5 H2AZ2 LTBP4 ZNF532 RGL3 BLVRB OBSL1 GK NAAA ATP6AP2 KCNIP3 TMSB10 LSM7 MAPKAP1 ATP5MC3 TTLL1 PBXIP1 UQCRHL CTNNB1

Column: FSB2-39-e70689-s001.pdf-40-GLB1_TMPPE
Genes (39): SUMF2 RPS4Y1 ENY2 HLA-A LHX1 DAB2IP FRMD8 COX14 UQCRH ETHE1 BCHE SQSTM1 UBL3 EIF1AY PDZD4 AGR2 CD63 RPA3 SLC16A5 RPL41 OSTC RGS14 MUC1 ING4 TNFRSF19 RPL7A LAMP2 OSR1 TUSC3 FOXO4 CTSO CBX8 RTL8C FUCA2 NPTX2 COX8A CCDC167 TOR3A DAD1

Column: FSB2-39-e70689-s001.pdf-41-RIMKLA
Genes (36): C2orf76 HOXC9 NR2F2 DPM3 BRK1 CDIP1 RPL12 HIP1R SNPH HMGN3 ZNF334 ANXA9 NT5DC2 RPL22 EIF1 COX4I1 FAM89B NEBL RRAGD MRPS21 SLC29A3 TIMM21 TMEM121 PDIA4 MAP2K6 COMMD6 TMSB4X UQCR10 PMP22 PCDHA1 NEFL LCP1 VAMP8 TRIM7 RPN2 DECR1

Column: FSB2-39-e70689-s001.pdf-42-RAB5B
Genes (33): SLC16A13 PKIG GAL CC2D2A CGREF1 KLHL26 TCEAL4 SRSF5 CD320 ZSWIM1 AK4 ZNF853 GSTP1 UQCC5 NRG2 TMEM14C TSPAN8 INSIG2 SNRPD1 GJB2 DDT CIB2 UXS1 FZD1 SERPINB11 NDUFA6 TSPAN5 DUSP22 SLC25A45 RPL34 RIOX1 P2RX6 BMP1

Column: FSB2-39-e70689-s001.pdf-43-RALGDS
Genes (38): ATP6V0E1 PHGDH AKR1C3 GTF2H5 PRCP ID2 SKP1 AP3B2 P4HB CYSTM1 MEX3A TRABD2B TM7SF3 NDUFA11 NDUFA8 FLCN DNAJC19 PPIB TMEM254 RRAGC FN3K ATP5PO FBXL16 DDOST RABAC1 CFAP410 RNF130 CALM1 TMED3 ODC1 FECH FUCA1 IFT27 WARS1 ATP5MC2 ISG20 MYD88 MARCHF9

Column: FSB2-39-e70689-s001.pdf-44-ASNS
Genes (40): NUCB1 ACTR3B SPRY4 AGFG1 CAV1 TANC2 ZNF229 UBASH3B GPATCH2 MCM10 F2R ITSN1 NPDC1 ORC3 PTPDC1 TNRC18 XPO5 INTS1 ARMCX6 SLC25A23 U2SURP NDUFB5 MID1 MCM4 SHANK2 FAT4 TTLL4 SLC66A3 RPL7 GNAI1 YY1AP1 NUFIP1 RBM20 ZFP69B IFI16 FSTL4 FAIM ZNF79 TLR6 C20orf96

Column: FSB2-39-e70689-s001.pdf-45-TMEM33
Genes (38): PALD1 ZFAND3 CHEK1 N4BP2 CRACR2A IWS1 ATAD2 USP39 BRCA2 TIPIN NSFL1C ATP10D PARP2 SERTAD2 PCDH11X LIN9 ZFP69 MCM8 MCMBP AKAP12 HSPA4L CDCA7 IPMK DHX37 SELENOI RSRC2 MCM2 SLC39A10 MCU FRMD6 PREP OTUD7B ANKRD50 FIGN ABHD10 BRIP1 SRSF7 ETS1

Column: FSB2-39-e70689-s001.pdf-46-PPP2R2A
Genes (40): NRG1 RFX1 XRCC6 AHSA1 DDX56 PPWD1 RNF157 SMARCA4 TBC1D19 SP110 TOP1 NPR3 ATXN2L FERMT2 DUSP8 RECQL STAT1 RNF19A OGDH NOP14 KITLG CHTF18 NFKB1 LETM1 DSN1 GMPS FLNA CEP55 SNW1 ST3GAL1 ALKBH8 TFAP2C PER2 ARHGAP18 ARHGAP32 NUP155 RRM1 MTMR10 NUP93 EPC2

Column: FSB2-39-e70689-s001.pdf-47-TEAD1
Genes (40): RARS1 TRAK2 RRP12 NOCT TAB2 PALLD EXOSC3 NEK7 CHAF1B GTF2IRD1 CLDN1 TIMELESS CCDC174 SMG9 PRKD2 ERN1 XRCC5 TRAF4 KIF22 DTL TRAF2 EXO1 RBM47 PPIL4 RMC1 EXOSC10 TCF4 CCT5 PDLIM5 FRYL ARL13B SLC25A25 TCAF2 RIPK2 CORO1C SAT1 DDX21 BRF2 LIN54 DDAH1

Column: FSB2-39-e70689-s001.pdf-48-CNKSR2
Genes (40): ZNF205 TEX10 RELB NECTIN2 ZNF518B IL4R ZC3H18 MTERF3 GAK ZCCHC8 CDC45 PRKD1 NOC3L CNOT3 LIG3 TOMM40L DIAPH1 EED TRIM11 CUL4A LAS1L CLK3 REL ADGRG2 CTH STARD4 FXR2 CDC6 EPAS1 TOMM40 FKBP5 EVI5L HELLS IL1RAP CEP131 POLR3E MAST2 SPIRE1 SKA3 CHSY3

Column: FSB2-39-e70689-s001.pdf-49-INTS13
Genes (38): PARD3 BCL2L1 MAGI3 COL4A1 AVL9 CXCL5 ZNF598 MVD NDOR1 RPUSD3 ELL RFC3 ELF4 CREB5 ACOX3 FEZ2 ITPRID2 MED13L ANAPC4 GGNBP2 SLC4A7 WDHD1 VPS37C ZNF609 ARTN CHDH SAMD4A SLC25A19 ZWILCH ZCCHC4 FBXL5 IER2 FAM193A RAI14 CSTF2 CDK14 TCHP PROSER2

Column: FSB2-39-e70689-s001.pdf-50-ACTN1
Genes (40): OSGIN2 POLR1F CD44 PRDM5 WWC2 GAB2 HRH1 PUF60 KIRREL1 PVR YJU2B GMIP ABHD11 PCDH9 ZNF622 CHAF1A CPED1 ZNF438 WDR62 POC5 ADM TPM4 CEBPZ ARHGAP10 RAD18 ATF1 GLIS3 WDR25 TBC1D1 RHOH RFC1 R3HCC1L CITED4 KLF10 ZNF569 CSE1L CDK6 TRIP13 UTP15 AHR

Column: FSB2-39-e70689-s001.pdf-51-TEDC2
Genes (40): TEAD4 CDC42EP3 AURKB ADM2 TACC3 NSUN5 MYO1E MAD1L1 SIAH2 RELT NFKB2 CRY1 PAX9 TOP3A C5AR1 CASP9 MEF2C PCDH15 PTGES HPCAL1 SHB PRDM1 ZNF267 NFE2L2 RIOK1 ARHGEF19 RND3 PTPRD SLC25A10 MTFR2 TSC22D3 HAUS8 PLK2 VCL BMP5 EIF2B3 DIAPH3 PDLIM7 MBD4 BNIP1

Column: FSB2-39-e70689-s001.pdf-52-ZFP82
Genes (41): ADA FKBP4 ATAD3A ZNF430 PELP1 EBF1 GALE RGS16 EXT1 RAPGEF2 TFAP2A RTTN GRAMD1B RAD51 STX18 EZH2 FASTKD4 DAW1 PLEKHH3 SEMA3A GPR65 MELTF PKMYT1 TCOF1 FBXO43 ST3GAL5 JDP2 RFC2 TUBG1 SGK1 MYO10 MCM7 LATS2 CPEB4 TUFT1 PPP1R13L PPEF1 SH3RF1 SH2D3A ZNF697 RASSF8

Column: FSB2-39-e70689-s001.pdf-53-IRS1
Genes (40): IL6 MFSD12 LIMCH1 CAPN15 ALX1 SPRY2 FHL1 PDLIM3 ZCCHC9 FOXL1 RIN1 WNT10B RPS6KA1 TYRO3 ACD SNRNP70 TSSK6 FIRRM KCNF1 AFAP1 SEPSECS WDR24 TEC ARAP2 TJP2 CASZ1 BLM ZBTB49 EPHA2 CCN2 KLHL4 USP53 GRPEL1 SIPA1 NCAPG NUP188 TRIB3 FGF12 MCL1 ORC5

Column: FSB2-39-e70689-s001.pdf-54-ZNF528-AS1
Genes (40): RNF217 FGF2 ABCG2 NFIL3 TELO2 PACSIN3 MARCHF1 PGM2L1 MICALL2 BRAP PPARG DCBLD2 RECQL4 XBP1 APBB2 ABL2 EXOSC9 ZBTB17 SNAPC1 TRIP10 ATAD3B LIF BOD1L1 TNFRSF8 TRMT44 ISL2 MCM6 CGAS NIPAL1 JAG1 CMIP CTNNAL1 MAP3K20 TLE4 CD163L1 DEF6 MCM5 ARRDC4 BLTP3A AADAC

Column: FSB2-39-e70689-s001.pdf-55-DSEL
Genes (36): TESC MYPN CCDC102B EDN1 ERRFI1 DOCK4 ZNF804A DOCK10 DUSP1 BCAR3 SMOX FSTL3 MACC1 CPA4 PUM3 AMOTL2 INAFM1 MICAL2 PRKN KLF15 MAFK TGFBR1 RUSC2 CLMP TGFB1 DENND5B C5orf34 AJUBA CNKSR3 STAT4 ANKRD33B KRT80 HTR1D INTS6 STC2 WWC1

Column: FSB2-39-e70689-s001.pdf-56-SESN2
Genes (38): FOSL2 TIPARP ID3 EXPH5 GADD45A CSRNP1 CDCP1 OSM RPS6KA5 CBLN2 TERT CCDC61 PTHLH CCDC9 EFNA1 PRDM8 TENM3 RGS2 KCNG2 TRAIP HBEGF FOXB1 MOK CHAC1 EPGN LURAP1L DDIT4 IL18 LYAR NRP1 EPSTI1 CCL20 DDX10 FAM110C LMO7 PPP1R15A ANTXR2 ARHGEF28

Column: FSB2-39-e70689-s001.pdf-57-STK17A
Genes (37): MITF ARHGAP24 IL1A NXPH1 SEMA3C SOCS2 GADD45B NHS CXCL2 TRPA1 ATF3 H2BC13 NXPH2 AXL DLC1 F2RL1 NELFA XKRX NR2E3 CRISPLD1 COL15A1 TOX2 PLCB4 ELAPOR2 THSD4 BNC2 NUAK2 IGF2BP2 EHD2 FHL2 TONSL MAFF ANKRD55 LY6K CDH7 DUSP5 VAV3

Column: FSB2-39-e70689-s001.pdf-58-LMNTD1
Genes (17): TBC1D2 PAX7 CCN1 ESRP2 DKK1 KIF18B NPAS3 ANKRD1 CA2 RSPO3 PLAU PDCD1LG2 HGD CD274 NDRG2 PTX3 EGR1
